Paper: PMC4633733 (part 3 of 3)
Source: Rummagene, which extracts columns of genes from supplementary tables. Genes are given as human symbols even where the study used another organism, and not in the table's order.

Column: ncomms9489-s2.xlsx-GMPvsMEP-Gene
Caption: Supplementary Data 1DMR lists for the comparisons in Table1
Genes (1652): RPN1, LTBP1, HLX, PDGFC, LOXL2, NIBAN2, ATXN7, ZNF516, KLHL2, XCL2, VAV2, CSPP1, TSPAN13, SEMA4A, STK33, POGLUT3, PIWIL4, FCHSD2, BMPR1B, VPS25, PRKRIP1, ANPEP, CD200R1, VEGFA, GMDS, LCE3A, ANKRD9, SH3RF3, XPO7, PLPP7, GALNT10, LGALS3, NARF, STAT5A, PHYHIP, FLNB, ANXA3, IQCE, SPMIP3, HSF2BP, CD93, CDC42EP4, CD34, TAC4, GSTO1, FCER2, ABCC4, MTMR12, LCP1, IL6R, KRT16, ADGRG6, YIF1A, MCM2, ENOX1, FAM114A1, ALKBH5, TBC1D14, ATP13A3, PRKAA1, ADAMTS7, FNDC11, ITGAE, WDR59, EEIG2, TUBA4A, ASCC1, TLDC2, NUFIP1, CPA3, SERINC2, PRIMPOL, CLK3, CCDC3, SMOX, FCAR, ZSCAN20, ASH1L, CHSY1, DOCK1, RAB9A, BTLA, EDEM1, DAG1, XPNPEP1, LRRFIP2, NHLH1, RSPH9, PTPRN2, ATP2B2, TSPO2, CRIM1, CYP8B1, TPX2, SLC66A1, ZKSCAN3, ETS1, PCMTD1, RGS12, PIR, FCER1G, BMF, ZNRF1, IRS2, TRIM34, LCTL, SHF, CCDC88C, QRICH1, EPB42, ALCAM, PRDM5, DENND1B, MTX2, ZNF688, PNKD, TBC1D16, NSL1, IRF8, CYB561, NKIRAS2, OR4E2, ABCG1, XPR1, ABHD16B, SPATA3, CCL1, ZHX2, TMEM109, REXO2, ZBTB46, RGCC, EFNA5, FCGR2A, TNF, IL10, FEM1C, HMGCL, ARID2, TMEM94, IL4R, YIF1B, METTL22, SCFD2, EFCAB11, MAS1L, PIGR, GALNT2, MYH11, AQP8, CYFIP2, ANKRD28, LILRA4, FBXO31, RAB3IL1, TRIM29, ZNF423, DGLUCY, HIPK1, LYPLAL1, ST8SIA4, FER1L5, CDK6, PBX1, MYLIP, GYPB, TIGD2, PIWIL2, SAMD4A, ARID3A, TMEM14C, EIF5, ZNF217, CBFA2T3, TAB2, SARM1, EEA1, STIMATE, ZNF662, KCNMB2, RSPH1, MTSS1, SF3B4, EP400, CACNA2D4, SIK1, STAU2, MINK1, CFAP74, MEST, DNAH8, BAG3, PPP3R2, LPAR5, TMEM80, ITGAV, CASP3, PDZD8, EXOC6B, ETV6, ATG10, DOP1B, NABP1, RNF138, GIMAP8, YRDC, NIPAL1, DST, EBF1, NRBP1, IL40, NRIP1, HDAC4, TRIM27, SYNCRIP, FGFR3, TACC1, ENTPD7, RNF141, LIMD1, INTS9, FAM107B, AKR1E2, TIMP2, FOXK2, FTO, RABGAP1L, ZNF552, PEPD, IFFO1, HIBADH, DGAT2, NECTIN4, KIAA0232, TNN, PRKCQ, HS3ST3B1, MYEOV, PPP1CB, LHFPL2, SPTBN1, CUL3, PLAAT5, OIT3, RRAGD, OPA1, MFSD6, LHX1, SNX20, TUBA1C, BNIP5, ARHGEF12, C4orf36, HDAC1, ADORA2A, KIF21B, DTNBP1, RGS17, KLHL23, RNF130, CACHD1, IL5RA, PDE6A, DDX17, TRAF1, SLMAP, STK10, ZC3H12D, ITPRID2, MAF, ULK3, MIDEAS, MACIR, AUP1, IL1RN, UBA3, DOCK9, SC5D, ANXA4, CCL3, HEG1, ELMO2, STARD4, FBRSL1, TUBB1, SORL1, CIROZ, CRTC3, PPP4R3A, BATF, RHD, MGLL, ZFPM2, C5AR2, AFP, VSTM1, UBR4, NPAS2, RUFY4, PLCL2, TMEM63C, UBE2D3, CX3CR1, GP6, CDC42BPB, ID2, TNFSF18, SLC25A36, BAIAP2, PPM1A, UBE2V1, GSE1, KIF26A, RYBP, MRM1, MAP3K14, CDK19, DLC1, LYSMD2, TRIB1, CATIP, PARVG, BLK, CLIC4, SOCS7, ABHD15, CCR8, LRRFIP1, CCDC88B, KLF7, NDFIP1, GRB10, IL4, MPIG6B, CEP83, TREX2, LNX1, RELT, ALKBH1, OXR1, RNF220, ACVR2A, ERICH6B, LITAF, LAT2, TNNT3, RBM19, MOV10, DCP1A, CSTA, BTN3A3, PUM2, GATA1, SNED1, CLDN15, BIN3, PLEKHG6, SLC11A1, WDR26, NPHP1, SLF2, TESC, FAM178B, PTP4A2, NFIC, ZNF664, ICA1L, TBL1XR1, MSANTD1, EZH2, FNTA, CCDC88A, SPATA31G1, ART4, CABP5, LILRB4, COX19, CCKBR, RUNX1, SH3BP4, OSBPL10, PLXNB2, ZYG11B, TEX2, WDR1, PIGS, KIFC3, EPN2, SRC, HMCES, ZNF611, PARD3, EGFL7, SCIMP, SPRED2, WDR49, YWHAG, CEP41, ANKRD22, SEMA6B, HMHB1, EHMT1, TAF15, TPM1, PIAS1, CALHM1, VPS45, DSE, BASP1, TMPRSS12, NRP1, RARRES1, TPRA1, FOXP1, INHBA, TMEM86B, AAK1, TFDP1, ATP7B, MED29, SLC2A14, IQSEC1, TPM3, SMARCD3, TGM5, SOS1, TMEM17, EPDR1, PELI1, BTC, LAPTM4B, MYOM2, C1QTNF6, CCDC33, SLC41A1, ZNF385A, LY6H, CTSE, HHAT, TSPAN2, ABHD18, UNC5B, COX10, MITF, CASP10, PDC, IKBKB, TP53BP2, CDC14A, ALKAL2, OMG, PDRG1, ZNF652, BOK, FYCO1, RIN3, PEAK1, NFAT5, MCU, MTCL3, MOB1B, KBTBD11, ANK1, FGFR2, IFT56, MAP3K20, IL18BP, NRROS, CDYL, FGGY, LHFPL6, RAB7A, EZR, APLP2, ZFYVE28, NFE2, XRCC3, CD37, LRRC17, UCK2, ZFYVE21, IYD, TANGO2, PBX2, RNF122, NTRK1, SAMD10, FAM20B, SIRAL2, DOCK2, AGO2, TMEM40, PTCRA, HTR3A, BAHCC1, ERCC3, SDC2, DLGAP2, KIF13B, LRRC8C, TRAF3, ADCY1, MEFV, SDE2, CAST, CD300C, TBC1D22A, SECTM1, CPEB3, GATA2, MAN2A2, PCGF5, SYTL3, IDH2, CHCT1, CYSLTR2, MINPP1, WDR81, GCLC, TSGA13, HLA-DRA, PROSER2, CLEC16A, AGPAT2, CD244, CEP85L, PANX1, NCR1, TRABD, DNMBP, RPS6KC1, BORCS7, ROR1, DUSP5, DNAJA4, TSPAN4, SLC44A4, ZNF19, NOTCH1, BABAM2, ERICH5, DIAPH1, GNB3, MARVELD1, AXIN2, SLC1A2, DRC8, PSMD11, RFXAP, EFNA4, ABCB9, NAA60, TRAK1, PDCD6IP, TBC1D1, EVL, SLX9, LSM3, C1orf174, AMN1, DICER1, MCOLN2, DCUN1D1, PHGR1, CSRP1, CHID1, ALDH7A1, GPR68, PDCD1LG2, SLC7A1, BRD1, INPP4A, SLC39A4, EPB41L2, PLXDC2, MED21, HID1, CELF2, USP24, ALOX12B, GCNT2, RNASE2, CD180, XK, RBM23, H3C2, PROC, NR5A2, HGF, RERE, PRTN3, ERMAP, AGPAT4, NUAK1, ST3GAL2, STOML1, TRRAP, LDLR, PSMD7, NCOR2, NCKAP1L, CRYM, PELI2, GRAMD1B, NARS2, SSH2, ARL4C, CERT1, SHPRH, AZU1, RTKN2, DDAH1, GLOD4, QTMAN, TRIM31, SVOPL, RREB1, BEND4, LCN6, RASGRP1, RIPOR2, MFAP4, ADAMTS9, TRAK2, PARP9, INF2, GJB2, UBXN6, TAGLN2, STK24, XPNPEP2, RHAG, SGPL1, TRIO, SYNJ2, MRPS18B, FUT4, ARHGAP31, GRK5, MMADHC, PEX5, GPER1, TPCN2, TNS1, ACSL3, DNAH17, SYTL4, ENDOD1, ALDH6A1, EIF3H, PCNX1, MPO, PLPP3, TMEM108, SPC25, FXYD3, MCF2L, UBE2K, ARHGEF6, FGF7, DEDD, FLT1, ABHD12B, MRPS23, COMMD6, LRRC4C, RADIL, TTC39C, WIPI1, CALM1, HECA, AGPAT3, ST3GAL1, CREBBP, PRSS48, APOL3, IER5, GPR63, SCTR, GLB1, SCNN1A, TRMT10C, CACNA1C, CYBRD1, CD36, PPP1R3D, WDR45B, SYS1, CDKN1A, ACSM5, AP1M1, PTPN23, CHST15, ECM1, MAEA, CCIN, KDM1A, C7orf33, EGFL8, NDUFS2, SLC44A3, AP3S2, DCP2, TLE3, ACP3, ST6GALNAC1, ARNT2, MAP3K1, LDB2, ITGB7, TFR2, MTHFD1, THEMIS2, LPP, ZDHHC19, AREL1, UST, NEIL2, KLF4, ASAP1, SNX5, PLEKHA6, RNF144A, FAXDC2, WIPI2, GABRR2, WDR86, RFC3, ADARB1, TREM1, CTSG, ITPR1, LBH, MS4A3, PHF20L1, AIF1, TRANK1, ABTB3, CDH1, STAM2, PDLIM1, PRDM1, RNF182, C5orf58, SLC4A2, PRKCB, AK9, RPS6KA2, CSGALNACT1, NEURL1B, QPCT, TOX2, CCR3, TTC7A, TOMM20, CCDC27, VANGL1, SPMIP10, SPIDR, PGM2, SNUPN, RFFL, ZNF384, NELFB, MYLK3, ITLN1, PRR5, PPT2, ADAM7, KSR1, S100P, BRD4, NDUFS8, PSMC6, PMM1, PHB1, MAML3, HPSE2, YBX3, DAPK2, CCL25, INPP5D, SCN4A, FAM91A1, SHANK3, AVEN, TRABD2A, IBA57, CFAP251, EML4, CD59, PDZK1IP1, AMOTL2, DCANP1, ELMO3, DOCK6, FOXO1, MYH15, PSORS1C1, PDCD1, DUSP22, USP6NL, RFT1, SLC2A1, FRY, PRKAG2, ADD1, SEC14L1, SGMS1, PRPSAP1, OSBPL6, FHIT, NUGGC, MACC1, CYRIB, SOD2, TSNARE1, ZBED5, FOXK1, IRF2, CFL2, ACKR1, NDUFS5, STARD13, ZDHHC14, NFKBIA, RAB27A, HPS4, MYB, PIP4K2A, PCGF3, GSAP, BIK, APBB1, SOS2, MED12L, ZNF518B, PAX5, MUC21, PFKFB1, BLTP3A, CHST3, PRKCE, UBE2J2, GSX2, EDN1, IRF2BP2, FBN1, CTDP1, GPR141, MFSD12, SORBS1, FANCA, ITSN1, NDUFS6, MGAT4A, ACSL6, RPH3AL, ALAS1, SP1, SLC8A1, MGRN1, ENC1, ZNHIT6, RAD51B, RASA3, HSPG2, KLF16, FIBCD1, GMPR2, COQ8A, ARIH1, SIGLEC1, TAF1B, DDX6, BCL6, FER1L6, TRERF1, KLRK1, PRR16, KDM2B, LDLRAD3, SF3A3, MBP, PDE6G, GAS7, CS, HLA-DMB, RIN2, CNOT2, PLAC9, GDF2, FAM53A, NCOA2, CD38, DHX15, RTN4, RDH14, HK1, NCK2, MYT1L, SLC14A1, SERPINB1, CHLSN, TNFAIP8, ST13, LRR1, NHLRC2, RPS18, C1orf21, NDRG2, MED13, GSTP1, TMPRSS9, PML, DRC10, SH3PXD2B, SPTBN2, CLDN3, SLC22A23, TBC1D10C, IL1B, PLCB3, XDH, SNAP47, MYO1G, TBC1D19, C1orf53, TBC1D7, EPHB3, PRKAR1B, ITPR3, CSNK1G3, TRIM71, CCL24, PFKP, ZFR, EHF, CRISPLD2, EGR2, P2RX1, PCM1, SCD, FILIP1L, AMBRA1, FSIP1, AHNAK, C4BPA, CCRL2, LMAN2, ANKRD13A, GNG12, TFB1M, HK2, KIF5C, EVPL, MYL10, UTS2B, ZFAND3, DENND4A, PXT1, PRRC2A, BCL2, GPANK1, TDRD10, TSPAN9, EHD3, SLC45A4, SMAD3, TAF5L, RGS14, CASTOR2, RNASE3, ATP6V1C1, FBLN2, CLINT1, PSMB8, ZNF467, MPHOSPH9, BCL2A1, SMYD3, H6PD, TRPS1, ZNF704, KDM4C, EPHX1, ZFP36L2, CPQ, LINGO1, IL33R, KRT19, CRLF3, TMEM135, NEURL3, LMAN2L, LGALS4, MYOT, ABHD17A, C9orf152, GJB6, FYN, CYB5R3, PBLD, DNAJB6, SFT2D3, AFG2A, SDCCAG8, KEL, CPE, CFAP20DC, ZNF425, LAMA4, H2AC15, WHAMM, HLA-DQA2, INPP5F, ADAM19, HPS6, COL23A1, ELMO1, RBPJ, WBP4, DOCK7, TREML2, OR2L13, BDH1, PRSS58, GOLGA3, TRHDE, ADK, PRR35, SNX11, TREM2, VWA3B, MAX, NLRC3, ASXL2, GPHRA, QSOX2, CTSO, FHDC1, MEF2D, CYP4F12, NUP210, CDC42EP3, SLCO4A1, BANP, ZNF202, PARP12, ANKRD33B, COL25A1, CCR6, ITM2C, ICAM2, TPM4, PLCH1, CYFIP1, ATP6V0A4, IL31RA, KIF13A, CCN4, CRIP3, TSHR, VPS13D, MEF2C, ASB1, MTCL2, EPHA4, RXRB, RNF145, GINS4, XRCC5, GK, RAP1GDS1, ST7, CD83, ATP6V1B2, IFIT1B, C6orf47, SYNGAP1, EPC1, GABBR1, MICAL3, XCR1, HCAR3, IL3, ACKR3, CLCN7, JAZF1, EEPD1, MELK, ZNF215, ALDH2, NLRP3, MFSD2B, SFT2D2, MOB3C, CD300LB, PRMT3, NAV2, EPN1, ANKRD24, ABLIM1, MRC2, BRD2, NPL, OR52A1, AKAP13, SLC43A2, LRRC28, ZNF707, ZBTB20, CFAP61, WAS, ZNF462, FAM20C, LAMC3, BNIP3L, FBLN7, CPM, MKRN1, VKORC1L1, RPTOR, S100A6, TP53RK, TRIM15, TNK2, RBMS1, SLPI, SLC29A3, PLAAT4, SEMA4B, AVIL, BBS9, PKP4, SPATA13, ZNF827, ANKRD55, ZNF280D, NECTIN1, ZMIZ2, QTRT2, TAPT1, ZNF697, HBG2, CFAP45, WDR72, LEPR, ATOX1, RFK, CCDC149, CITED2, BLNK, PLEKHA7, ITGB1, PHLPP1, SH3TC2, KATNB1, PABIR3, TBCD, OSBPL5, FRMD4B, FAM161B, DAD1, MRPL13, SYN1, MYL4, MYBPH, FCER1A, TTLL4, TPST2, HSPBAP1, TMEM72, TBXAS1, SHANK2, TMEM131, TTBK2, CHRNA2, MANBA, GJA5, ZBTB32, VWF, TRAM2, PTPN6, SRGAP2, CLIP2, CAPG, PIK3CG, PDZD2, CACNA1D, POU2F1, PLEKHA8, SLC1A4, PRKN, CERS4, MSMP, WRN, PXDC1, ASPRV1, ESD, CCNG1, CAPZA2, NOTCH4, INHA, PRDM16, OLFML2A, ULK1, CEP350, FOXO3, MS4A7, ZBTB44, POLG, TMEM150B, ST6GALNAC3, RUNX2, ELAPOR2, SATB1, SAP30BP, STK16, GPRC5A, ZNF862, CNRIP1, EXOC2, C15orf62, FUT6, DGAT2L6, LRRC75A, ARHGEF7, GTPBP1, ZBTB48, ZNF710, TMEM254, SLC3A2, RORA, RAPGEF6, STRN3, RASSF5, PLEC, AOAH, FARP1, ARHGEF10, TUBA3E, LMNTD1, PPP2R5C, PPP1R3B, INKA2, DROSHA, TRAF6, ZPBP2, LONRF1, HHLA2, FNDC3A, NAP1L4, ITIH1, ITIH4, ABCA4, COX4I1, CNOT12, RSU1, HCAR2, GALNT18, SECISBP2, SOCS1, MSRB3, PTGFRN, CRYAA, VDR, SCHIP1, EIF4A3, NFE2L2, AGTRAP, ALDH3A1, CLEC17A, UBASH3A, DMTN, ICAM1, IGF1R, CD47, CD7, TRPM2, MAD1L1, CCR2, RFX8, PKLR, TMEM209, CUL4A, PRDM8, ZNF609, NEDD9, COBL, GRN, TOP1MT, ZNF438, LY6G5C, RIC1, MAMDC2, AQP1, ERI3, GATB, HS1BP3, ACTBL2, COL4A2, SEMA5A, JARID2, DERA, SLC12A7, RNF126, BCAR3, MIPEP, ZNF556, HLA-DMA, NLK, PGBD5, CARD8, ARFGEF2, VAMP4, WDR64, GNA12, CTNNA2, RPS6KL1, EIF4E3, UBR3, CHST1, EDC3, CDH23, FKBPL, HELZ, SH3RF1, INVS, JUNB, UBR1, SHCBP1L, COL6A1, RIF1, ACVRL1, ST14, MGAT5B, PAFAH1B1, PDE6H, TSBP1, SBNO2, CCNT1, WDFY2, TFRC, HTT, IFNGR2, ABCC5, LARS2, SLC30A1, NGFR, CAVIN2, SLC13A2, CYP1B1, NABP2, MSS51, MAP3K12, SKI, CALD1, DHRS11, IRAK3, MTHFD1L, UFC1, GMEB1, SEC14L4, SWT1, GRM4, KCTD1, GFOD1, MBD5, TANC1, TXNDC2, KLF1, TMOD3, P2RY14, BAMBI, PPP2R5A, SYCN, DGKD, SMIM24, TMEM18, H2BC12, SLC39A10, STAT3, DDIT4, KIF20B, BICD1, FECH, DNAJC13, NPFFR1, CLSTN1, RTN3, EPS15, CDC25B, UTS2, FAM53B, MAN1A1, TCF3, QKI, EXPH5, ATXN1, BCAT1, GAB1, MPEG1, SLC6A19, AFF1, RHCE, CYP2S1, ERP29, PIGL, TNS3, IFRD1, ANO6, SLCO2B1, DNASE1L3, THADA, CSF3R, MAD2L1, KIF7, VPS53, MPRIP, PTPRE, MAP2K5, GAPT, ADAP1, AEBP2, CA5A, LEKR1, CD40LG, CCL21, BANK1, MCRS1, ZBTB49, PIK3CD, CHCHD10, BMP2K, NADSYN1, TRPM3, PITPNM2, RNF144B, PSMB9, SPOCK2, ZNF385D, UBAC2, MYO10, ABHD16A, DNAJB13, AIP, STX5, YBX1, GNE, RAB11FIP1, PRKD3, NHS, MLN, CAVIN1, LIME1, EXOC3L4, RXRA, HIP1, SLC40A1, NCK1, MAP4K3, CCR1, XXYLT1, PROZ, CHFR, PAQR8, SPPL2B, LRIG1, MAOA, DENND3, PITRM1, SNRK, RIPOR1, CXXC5, CTBP1, ATP11A, COL4A4, ARL4D, IFNGR1, IL27, SEMA3B, MRPL23, INTS13, EPB41L5, RAD52, LYPD6B, OR6M1, TIFAB, SND1, CLN8, RCAN3, ACTN4, SNX18, DTNA, MREG, RTCA, CYB5B, DNTT, DCAKD, TBC1D13, ZDHHC7, AHSP, OSCAR, ACOX1, TM2D2, CLCN1, FXYD2, CSRP3, BAX, ZFPM1, ABR, ESM1, POC1B, CTSZ, FRS2, ARRB1, RELL1, FOS, SPTSSA, SLA, GPC4, ANXA6, NFATC2, CLCN5, SCARB1, PXYLP1, LRRC32, SLC10A2, STAG1, DUS3L, PTPRJ, WBP1L, FAM174B, CCDC69, DCBLD1, KCTD19, RFC2, BLOC1S5, DAAM1, TMEM71, GPAM, SLAMF7, RBPMS2, BCL2L11, TFB2M, INTS1, FXYD1, ZNF362, PIK3R1, KCNN4, TNFAIP3, ESR2, ACTMAP, DNMT3A, RILP, WWP2, PCK1, MARCO, BCOR, NDUFA11, PTPN20, P2RY13, AGXT, PRRC2B, VGLL4, HTRA1, ITGA5, SPECC1, RYR1, TRIM10, HAS2, CHST2, CES1, SLC25A3, DHX16, RAI1, IFITM3, PTGR3, MICAL2, CEP43, ETFB, TSPYL4, PITX1, KIAA0930, TMEM121B, DUT, NRF1, KCNMB4, ABTB2, DAPP1, CUX1, TOMM34, SLC7A5, CTR9, IL17RD, AZIN1, BCL11A, TBCA, ITGA4, ARHGAP26, HIPK2, MKNK1, CLEC4C, RUNX3, FLI1, GUCY1B1, TLR9, UBE4A, TOP2B, B3GNT2, PXK, GNPTG, PRTFDC1, MCPH1, STXBP6, HTRA3, FHL2, MGAT5, TRAPPC9, NF1, ZBTB38, ITPKB, ATP2A3, HNF4A, PITPNC1, GPR55, PREP, KCNH2, S100A8, NR0B2, BLOC1S4, TOLLIP, PITPNB, COPS6, SELPLG, ZNF689, SEC14L2, CYSTM1, C1orf116, SLC4A1, UNKL, RPS6KA1, TTLL9, ZNF175, URB2, SYNGR1, MFN2, SYTL2, CD82, CPVL, DAZAP2

Column: ncomms9489-s7.xlsx-DMRs_for_normal_hematopoiesis-Unnamed_3
Caption: Supplementary Data 6DMRs for normal hematopoiesis
Genes (196): KIF26A, RHCE, GPANK1, PRKCB, SLC12A7, RFC2, CPA3, TIMP2, RIPOR1, SLC66A1, ARHGEF10, CHRNA6, MUC21, POC1B-GALNT4, KIF5C, RNF122, FOXP1, AIP, VKORC1L1, NDUFS5, EPC1, HBG2, EPS15, CCR7, SWT1, TBL1XR1, RORA, VAV2, MTMR12, QPCT, IQCE, CCDC88A, KLF1, TRAPPC9, TMEM63A, AFF1, LY86, CSPP1, HS3ST3B1, BICD1, ABR, CD59, GAB1, HPSE2, CD7, RHD, SPRED2, OSBPL6, KIFBP, AUP1, SEMA4B, IKBKB, AK9, TP53RK, KDM4A, NLK, RBM19, NUP160, FXYD2, ZFPM1, WBP4, CYBRD1, UNC5CL, MYOT, PHLPP1, DNAJB13, TOLLIP, PPT2, INHA, ASAP1, CD36, HK2, IL40, SOS1, MICAL2, TRIM27, NR1H2, SKI, KEL, GTPBP1, SPON2, RYR1, MYL10, GSE1, IL31RA, UBR3, ERICH5, ERMAP, PITPNM2, ABHD16A, SLC39A4, CHSY1, BCAT1, BBS9, ETFB, CACNA2D4, MFSD2B, DNASE1L3, ZDHHC14, GALNT10, NPL, GRAMD2B, ZNF175, NCR1, ZNF217, WDR45B, TESC, HDAC4, CHCHD10, USP6NL, COL23A1, CLN8, ITGB7, EGFL8, LONRF1, JUNB, BRD4, C5orf58, RNASE3, QRICH1, STK33, ERCC3, ADGRG6, IRF8, TLR6, TSHR, EPHX1, HMHB1, H3C2, FKBPL, IDH2, EPHB3, EXPH5, CFAP45, C5AR2, IQSEC1, HMCES, SH3RF3, ZFYVE21, MS4A3, ART4, PSMB8, PSORS1C1, SHISAL2A, TNK2, DLC1, VANGL1, RBPMS2, EXOC3L4, MAEA, RASA3, CCR2, UBASH3A, MGLL, IL5RA, FAM20B, PSMB9, MGAT5B, MYL4, RNF220, RCBTB2, ASB1, TREM1, PDGFC, HAL, ARNT2, INTS1, PDE6G, NRROS, QTMAN, ZNF652, DHX15, MBD5, AZU1, RGS12, OPA1, IL1RN, VPS13D, SVOPL, PIK3R1, ANK1, MYB, PDLIM1, HLA-DMB, HOXB3, ZNF556, TRPM2, GPHRA, NR5A2, RXRA, FECH, PLEKHA8, DNAAF10, MYEOV, STAT3, IFT56

Column: ncomms9489-s6.xlsx-sheet1-Unnamed_6
Caption: Supplementary Data 5Association of LSC epigenetic signature with DMRs of genetic mutations
Genes (62): FAM169A, HDAC9, MTARC2, DEPP1, CD52, CD34, RBPMS, BLNK, MANSC1, CRHBP, CPNE8, SNCA, HOOK1, MAFF, MREG, EPCAM, CBR1, RPL17, DOCK1, NFIA, DDIT4, SLC35G2, TNS3, CPNE3, BGLAP, H1-0, CLIC2, GSTM5, ERMP1, NAP1L3, REC8, EID3, LPAR6, PTGS2, ATP6V0A2, RHBDF1, MS4A3, NDFIP1, HOXA6, LTB, GUCY1B1, SH3BP5, LAMB2, HOXA10, ROBO3, IL12RB2, HOXA5, SOCS2, LTBP3, CHRDL1, TRIP6, OSBPL3, FAAH, LST1, PTGER4, RXFP1, SLITRK5, FAM24B, VNN1, MPPED2, ZFP3, EREG

Column: ncomms9489-s4.xlsx-Sheet0-Unnamed_2
Caption: Supplementary Data 3Ingenuity pathway analysis
Genes (22): GUCY1B1, SNCA, CD34, EREG, FAAH, BGLAP, SOCS2, PTGER4, IL12RB2, HDAC9, GSTM5, DOCK1, BLNK, RAB34, CLIC2, PTGS2, LPAR6, MPO, H1-0, LTB, DDIT4, ALDH2
